Source: Rummagene, which extracts columns of genes from supplementary tables. Genes are given as human symbols even where the study used another organism, and not in the table's order.

Genes (241): ACOT1 ACTN4 ADAM10 ADK ALDH2 ALDH6A1 ANOS1 ANXA3 ARC ARL4A ARL8A ARPC3 ATP6V1D AURKB B2M BCL2 BRD9 CACNG1 CANT1 CASP5 CASZ1 CBFA2T3 CCR1 CCT3 CD274 CD36 CD40 CD47 CD63 CD74 CDC20 CDHR2 CDKN2A CELSR2 CENPE CFAP36 CH25H CLDN2 CLEC1B CNN2 COX6B1 CPB2 CPE CREG1 CRLF2 CRLF3 CSF1 CSTF3 CYCS CYSTM1 DCBLD2 DCTPP1 DDIT3 DYNLL1 DYNLL2 EFNA4 EIF3G EIF4G1 ELF3 EMX1 EN1 EPHX1 EPOP ESPL1 ESRP1 F13A1 FAM204A FCMR FGF2 FGF9 FLRT1 FOS FTH1 FXYD1 FYB1 FYRD1 GCAT GHRL GIMAP4 GIMAP5 GJC2 GLRX GNG3 GNGT2 GPC3 GPD1L GRB2 GSTA4 GTF3C6 H2AC25 H2AX H4C9 HDGF HEXB HLA-DRB1 HNRNPA0 HNRNPD HSBP1 HSP90AB1 HSPA9 HSPB3 HSPG2 ICAM2 IFI35 IFT25 IGFBP2 IGFBP5 IL13RA1 INCENP INHBB ITGA6 ITGA8 ITPK1 JAK2 KARS1 KAT6A KCNN4 KCNQ1 KDELR1 KDM1A KLF1 KLF5 KLHDC4 LAMB2 LAMC1 LAMTOR3 LARP7 LDHA LDHB LGALS3 LIN9 LY6E MAF MAP3K7 MCRIP2 MDH1 MED13L MEGF9 MMP2 MOV10 MST1 MT-CO1 NACA NFYC NME1 NME4 NOTCH3 NPM2 NR1I4 NRAS NTNG1 NUDT21 NUP133 ODAD1 OSTC P2RX7 PAK2 PBX2 PBXIP1 PCDH8 PCOLCE PDGFRA PDHB PDIA3 PDLIM1 PGAM1 PHGDH PHLPP1 PIAS3 PIAS4 PIK3CG PLCB1 PLEKHN1 POGLUT1 PPA1 PPFIBP1 PRDX5 PRELID3B PRELP PRNP PRRX1 PRXL2B PSMA3 PSMC3 PSMC5 PSME1 PTCHD1 PTEN PTMA PYCARD RCAN2 RELA REST RFC2 RIT1 RNASE1 RNF149 RNPS1 ROCK2 RPL21 RPL23 RPL32 RPS29 SDF2L1 SEC61A1 SERF2 SERPINB5 SLC25A19 SLC2A1 SLC39A5 SLC6A6 SMAD7 SMIM24 SNX27 SPINT2 STX7 SULT1A1 SVIL TACR1 TAGLN2 TERF2 TEX30 TIMP3 TMED10 TMEM176A TMEM50A TMEM9 TNFRSF11A TP53 TPI1 TST TUBB4B UBE2Q1 UMPS UNC119 VCAN WDR1 WNT4 WNT7B XIAP ZDHHC24
Column: pnas.2322203121.sd15.xlsx-Sheet1-Unnamed_77

Genes (239): ABHD4 ABRACL ACIN1 ACTC1 ACTN1 AHNAK AIFM1 AIRE ALCAM ANAPC2 ANO1 ANO7 ANXA2 ANXA5 AREG ARPC1B ATF4 ATP2A2 ATP5MF ATXN7L3B BCAR1 BEX1 BEX3 BHLHE40 BIRC2 BNIP3L BRIP1 C3AR1 CASP8 CAT CBFA2T3 CCDC42 CCN2 CCRL2 CD40LG CD63 CDC27 CDCA8 CDK6 CDK7 CDKN1A CEP57 CHKA CHODL CHPT1 CHRNA3 CIITA CKS1B CLDN8 CNBP CNTFR COX6B1 COX7C CSRP1 CST3 CTBP2 CTDP1 CTNND2 DAD1 DDAH2 DDX18 DEK DKK2 DNAJB6 DNAJC12 DND1 DST DYNLL1 DYRK1A E2F3 ECI2 EIF4A3 EIF4E EN2 ENAH ERICH2 EZR F13B F3 FABP1 FABP5 FAIM2 FAM43A FETUB FGFR1 FGFR2 FGL2 FLNB FSCN1 FXYD3 GCAT GIPC2 GPC3 GPC5 GREM1 GSTA4 GTF2H4 H2AZ1 HABP2 HDAC1 HDAC6 HEATR6 HES1 HLA-DQB1 HNRNPK HOXA5 HOXB5 HP1BP3 HSPD1 IFI30 IFIT1 IFITM2 IFT43 IL17RC INSM1 IRF1 JAM3 JPT1 JUN KCNS3 KLF2 KLHL9 KLK7 KLRB1 KNTC1 KRT19 LAMC2 LAPTM5 LDHA LEP LGALS4 LGMN MAPK1 MAPK14 MAPK8IP1 MCRIP2 METTL26 MFAP5 MGST3 MKNK2 MLLT10 MPC1 MYL7 MYO1F NAAA NCAPD2 NDST1 NDUFA11 NENF NFKBIZ NOG NOTCH1 NOTCH4 OXCT1 PALD1 PBX3 PCP4 PDE1A PDE4B PHGDH PIGQ PIK3CA PLAAT5 PLSCR2 PMP22 PODXL POU2F2 PPFIA4 PPIA PPP1CB PRKACA PRKCB PRKCD PRKCG PSEN1 PSMA4 PSMC4 PSMC6 PTBP2 PTEN RAB11A RAB5A RAE1 RALBP1 RAMP2 RFNG RNASE4 RNF11 RNF149 RPS15A RPS17 RPS2 RTN4 SBSPON SCD5 SCN3A SEC11A SEC62 SERINC3 SERPINB6 SERPINE1 SERPINF1 SFN SFR1 SH3BGRL3 SHMT2 SLC11A2 SLC12A2 SLC27A1 SLC29A1 SMCO4 SOD1 SOX17 STAT4 SULT2B1 SVBP SYNDIG1 TERT TET1 TFRC TGFB2 TM9SF3 TMCC3 TMEM140 TMEM256 TMEM45B TMSB4X TPM4 TRIM14 TTN TUBA1C UQCR10 UTF1 WDR1 WDR89 WNT5A XAF1 XPO7 ZNF423
Column: pnas.2322203121.sd15.xlsx-Sheet1-Unnamed_78

Genes (249): ACTN1 ADGRF5 AHNAK AK4 ALDOA ANAPC4 ANK3 ANKRD37 AP1S3 ARFGAP3 ARL6IP1 ARPC2 ATP5F1E ATP5MF ATP5PF ATP6V1D B2M B3GALT6 BCAR3 BCAT2 BRAF BST2 BUB1 CA8 CALM1 CBR3 CD151 CD24 CD36 CD3G CD44 CD59 CD7 CDC7 CDH1 CDH4 CDKN1A CENPF CHCHD2 CHMP4B CHRD CITED4 CKAP5 CKS1B CLDN2 CLDN23 CLEC12A CLEC14A CLSPN CNPY2 COL18A1 CPQ CRIP1 CROT CTSV CUL4B CX3CL1 CXCL5 CYP1A1 CYP1B1 CYP51A1 CYTIP DGCR8 DHRS7 DUSP6 DYNLL1 E2F2 EFNA5 EGFL7 EIF3I EIF4A3 EIF4G2 EMP1 EPAS1 ERP29 EXO1 EZR F11R F2 FABP1 FAM3B FANCF FBLN1 FBXL22 FBXO4 FGFR2 FOS FOXG1 FRMD4A FXYD1 FZD6 GAR1 GNS GOLGA4 GPM6B GSTO1 H2AJ HADHB HGFAC HIGD1A HNF4A HNRNPA3 HOPX HOXB3 HSD3B7 HSPA5 ICAM1 IFIT2 IFT43 IGFBP2 IL19 IL7 INSRR IRS2 ITGB1 JPT1 JUN KANK1 KIF5C KLF2 KLF7 KRT7 L1TD1 LAMC3 LGALS8 LIMS1 LPAR6 LSR LY6S MAP4K2 MAPK3 MB MCRIP2 MKRN1 MMRN2 MPC2 MRPL42 MRPS18A MYOF NAMPT NARS1 NDUFA5 NDUFB7 NDUFC1 NEK7 NEU1 NIN NME1 NME4 NPM1 NR0B2 NTRK1 OAZ2 OCLN PAPSS2 PARM1 PBX1 PCBP1 PDE1B PDGFRA PERP PIK3CD PIK3R1 PIPOX PLCB3 PMM1 PNPO PODXL POLR2I PORCN POU3F2 PPP1R1B PPP2R1B PRDX1 PRDX6 PRKACB PRMT1 PRNP PSEN2 PSMA1 PSMA5 PSMC5 PSMD1 PSPN PTK2 QPRT RAB25 RAB4A RANBP1 RAP1A RAP1GAP2 RASGRF2 RASGRP2 RBFOX2 RBM47 RCN2 RNASE4 RNF138 RNF181 RNF41 RPL32 RPL39 RPN1 RPS12 RPS6KA3 RPSA RRBP1 RSPH9 RXRG S100A6 SDHD SEC11C SELL SGK1 SINHCAF SLC25A4 SLC39A2 SNRPA SNX24 SOX11 SOX21 SOX7 SRF STX6 STX7 SYCE2 TACSTD2 TBL1X TFDP2 TGFBI THNSL2 TMEM160 TMEM216 TNFAIP2 TNFAIP3 TNS1 TPM1 TRAF1 TSC22D1 TSPAN18 TSSK2 TUBA1A TXNIP UNC5CL UQCR11 UXT WNT5B ZBTB20 ZYX
Column: pnas.2322203121.sd15.xlsx-Sheet1-Unnamed_79

Genes (240): ACSL5 ALCAM ALDH1A1 APOBEC1 AQP3 ARFGEF1 ARHGAP22 ARHGAP4 ARID3A ASB12 ATP1B1 ATP5F1A ATP5F1C ATP5F1E ATP5ME ATP5MK ATP5PF ATP6AP2 ATP6V1F ATXN7L3B BOK BTG2 BUB1B CAB39L CACHD1 CASP3 CBLC CCDC51 CCL3 CCN1 CD37 CD81 CD93 CDC20 CDK2AP1 CDK5 CDK5R1 CHD3 CHIC2 CHRDL2 CHRNG CLDN6 CLTA CMTM7 CNIH2 COL5A3 COX6C CPE CTSB CTSE CTSK CUEDC2 CWF19L2 CXADR CYB5R3 CYP2J2 CYP4F11 DRAM2 ECSCR EEF1AKMT1 EGLN1 EHMT2 EIF2AK2 ENHO ENO2 EOMES EPCAM EPHA5 EPOR F2R FANCA FGL2 FIBIN FKBP11 FKBP5 FOXF1 FOXO1 GAD1 GALNT18 GAS1 GATM GFI1B GM2A GNAQ GPM6B GPRC5A GPX8 GSTT2 H2AZ1 HARS1 HAUS7 HDAC1 HEBP1 HLA-DOB HMCN1 HOXB5 HSPA5 HSPA8 ID3 IDH2 IFI27 IFI30 IFIH1 IGLL1 IL10 IL7 ILK IRS1 IRX3 KLF5 KLK6 KLKB1 KRT15 L1TD1 LCK LCP1 LGALS9 LGI1 LGI2 LITAF LOX LPL LRIG3 LY6E MED31 MRE11 MSN MT-ND2 MTSS2 MYO15B NAB2 NBL1 NCOA1 NDUFA13 NDUFB6 NDUFS4 NKAIN4 NOSTRIN NR1H4 NSD2 NUPR1 OGN OPRK1 P2RY2 PCOLCE PDLIM2 PDPK1 PDPN PFN1 PHLDA1 PIK3CA PIK3CG PIK3R1 PIK3R3 PLCG1 POP4 POPDC2 PORCN PPIF PRKCA PRKCH PRMT8 PSENEN PSMA2 PSMA6 PSMC6 PSMD2 PTEN PURA RAB14 RAB3B RAD51 RAN RASSF5 RFK RHOC RPL36 RPL36A RPL5 RPS16 RPS3A RTN4 S100G SAP30 SAT1 SCAND1 SDC1 SDC4 SEC24D SEC61G SELENOP SELENOT SELP SERINC2 SF3B5 SLC25A28 SLC38A4 SLC40A1 SLC6A14 SMAD9 SMAGP SMCO4 SMOX SNX5 SPARC SPHK1 SPOP SPRR2B SPTBN2 SPTSSA SSR2 ST7 STMN1 SULT1A1 SYDE1 TACSTD2 TFAP2C TGIF1 TLN2 TLR8 TMEM242 TMEM86A TNS3 TPI1 TRAF4 TSC22D1 TSC22D3 TSPAN13 TUBB2B TXNDC12 UBE2I UBE2W UPP1 VDAC3 VIL1 WNT2 WNT6 XPOT YBX1 ZBTB20
Column: pnas.2322203121.sd15.xlsx-Sheet1-Unnamed_80

Genes (238): ABCA1 ABHD4 ACADM AKR1A1 AKR1C2 AMBP AMOTL1 ANXA2 AP1G1 APOE APOOL ARG1 ARPC2 ARPC3 AS3MT ASAH1 ATOX1 ATP5MK ATP5PO ATP6V1A ATP6V1E1 B2M BEX4 BICDL2 BIRC5 BPHL BRD3 BST2 BUB3 CALB2 CCL24 CCNE1 CD81 CD8A CD9 CDC42EP4 CDH5 CDK5R1 CDO1 CDS1 CEBPB CENPO CERS4 CHST8 CLDN5 CLPSL1 COX20 COX5A COX7A2 CPLX2 CTSF CYBA CYLD CYP24A1 CYP4F2 DDT DHRS3 DISP3 EBNA1BP2 EEIG1 EGLN3 EHF EIF2S2 EMP3 ENAH EPB42 EPHB1 ERO1A ERRFI1 F2RL2 F3 FABP3 FAM24A FANCD2 FBXO31 FOXL1 FPGS FTL FXYD1 FXYD5 FZD7 GAA GALK1 GART GATA3 GNAS GPC6 GPM6B GPR18 HJV HMOX1 HSDL2 HSPA1A ID2 IFIT1 IGFBP6 IL10RA IL18 IL18RAP IPO11 ISLR ISYNA1 ITGA9 ITGAM ITGB3 JUP KIF4A KLF5 KLF9 KLKB1 KPNA2 KRT18 KRT19 KRT5 LCP1 LDHA LGI2 LGR5 LMAN1 LTB LYPD6 MAMSTR MAPK13 MARCKSL1 ME1 MGST1 MSI2 MT3 MTX2 MYL11 NDRG2 NDUFA12 NDUFV3 NEDD4 NME4 NOTO NR4A2 NRARP NT5DC2 NUS1 OSTF1 P4HA2 PARG PARM1 PDE7B PDGFA PDLIM5 PEX11G PGAM1 PHLDA1 PHLPP1 PHYH PIK3CB PIK3R2 PIM1 PLCB4 POMC POPDC3 PRDX2 PRDX4 PRKACA PRKCZ PRMT1 PROCR PSMA3 PSMA7 PSMD1 PSMD3 PTMA PUS1 RAB11A RAB6A RANBP1 RAP1B RBPJL RGL2 RGS2 RHAG RHOB RPL17 RPL4 RPLP0 RPS18 RPS19 RPS2 RPS27A SCHIP1 SEC61B SELENOH SELENOW SELL SGMS1 SH2D1A SHARPIN SIX1 SLC29A1 SLC39A14 SLC7A8 SMPDL3A SNAPC5 SOWAHC SPINT2 SPP1 SRM STMN1 SURF1 SYT11 TAGLN2 TCF4 TEX264 TFDP1 TFDP2 TIMM8B TMEM176B TMEM256 TMEM45B TMOD1 TNFAIP6 TSPAN1 TSPAN13 TSPAN6 TTC39A TUB TUBA1A TUBA1C UBB UBE2A UBE2K UGT2B17 UQCRFS1 VGLL4 VWCE WDR86 WDR89 WNT3A WNT7A ZBTB5 ZYX
Column: pnas.2322203121.sd15.xlsx-Sheet1-Unnamed_81

Genes (242): ABHD14B ADORA2B ALDOA ALOX5AP ANXA2 ANXA4 APAF1 APOC1 APP AQP8 ARF3 ARHGAP12 ATP5PB ATP6V0E1 ATP6V1G1 BACE2 BAX BCL2 BEX2 BEX4 BMP4 C1QBP CADM1 CALU CAPN5 CAV3 CCN1 CCND1 CCNE2 CD164L2 CD320 CD40LG CD44 CDC14B CDC27 CDC42 CDKN1C CDX2 CEBPG CELSR3 CHKA CIAO2A CKS2 CLDN1 CLDN8 CMTM3 CMTM8 CNTN1 COL4A2 CORO6 COXFA4 CPQ CRB3 CYP1B1 CYP26A1 DBI DEFB1 DENR DNASE1 DPF1 DPP4 EGR1 EHF EID1 EMP3 ENTREP3 EPHB3 ERBB2 F2RL3 FANCG FFAR2 FGD5 FGFR1 FOS FOXA2 FOXI1 FOXJ1 FPR1 FST FTH1 FUS FXYD3 GADD45G GGCT GIPC2 GJA1 GNAI3 GNG5 GSC H1-2 HLA-A HMGCS1 HSP90AA1 HTRA1 ICAM1 IDI1 IER3 IER5 IFT88 IGF1R IL12RB1 IL17RB IL27RA IPO7 ISCU ITGA5 ITGA6 ITGAV ITM2B ITM2C KCNC3 KLHDC2 KRT8 L2HGDH LAMB2 LCN2 LCP1 LGI3 LMAN1L LMNA LMNB1 LRP11 LSM3 LSP1 LTBP4 MAFG MAPK1 MATN3 MEF2D METTL9 MLEC MNAT1 MON1B MXI1 NAB1 NBL1 NCF1 NDUFA1 NDUFA8 NDUFB8 NDUFV3 NHERF1 NR1I4 NRTN NTNG2 ONECUT1 OSR1 OST4 PDLIM2 PDZK1IP1 PELI1 PIK3CA PIK3R1 PITX2 PNP PPP1R13B PRKACB PRKCD PRXL2B PSMA4 PSMB1 PSMB8 PSMD2 PSMD4 PTEN PTGIS PTOV1 PTPRS RAB15 RAB17 RAMP2 RAN RARRES1 RASIP1 RBPJ RELN RNF181 RPL39 RPLP1 RPN2 RPS19 RPS28 RPS4X RRAGD RRM2 S100A10 SASS6 SAT1 SCD5 SDC4 SDHB SERF1A SERPINB9 SGK1 SLC16A11 SLC25A18 SLC25A4 SLC25A5 SLCO1A2 SMARCD1 SMC1A SOAT1 SOS1 SOSTDC1 SP5 SPATA46 SPC24 SRSF7 ST14 TAGLN2 TBCB TCEAL9 TEX10 TIMP4 TKFC TMEM100 TMEM14C TMEM50A TNC TNFAIP2 TOMM7 TPD52L1 TRAFD1 TSPAN13 TST TTR TTYH1 UBA2 UBE2T UHRF1 VAMP8 VDAC3 VPS52 VSX2 VWC2 WIF1 WNT7B YWHAH YWHAQ ZAN ZCCHC18 ZWINT
Column: pnas.2322203121.sd15.xlsx-Sheet1-Unnamed_82

Genes (231): ABHD17A ADA ADAMTS1 ALDH1A1 ANXA1 AOC1 AP1S2 ARHGAP27 ARHGDIB ARHGEF15 ASNS ATP5MC3 ATP6V0B B2M BAG3 BATF2 BCL2L10 BOLA1 BTG2 CASP6 CAV2 CCDC88A CCL4 CD151 CD36 CD81 CD82 CDH1 CDH3 CEACAM1 CHCHD10 CHGA CIDEA CISD1 CKS1B CMTM3 CORO1A COX6A1 COX7B COX8A COXFA4 CREB3L3 CRIP1 CRIP2 CSN3 CSRP1 CYB5B CYBA CYP27B1 DCBLD2 DCX DHCR7 DNAJB11 DNAJB6 DNAJB9 DSP DUSP1 E2F1 EIF2S2 EIF4EBP1 ELFN2 EPS8 ERMP1 EVA1A F11R F5 FADS1 FAT1 FBLN7 FEN1 FGF2 FGF4 FKBP3 FOSB FOXE1 FZD2 GAS6 GCSH GGTA1 GLRX5 GLTP GOSR2 GRK5 GSPT1 H2AZ1 H4C8 HBB HDLBP HEG1 HILPDA HLA-F HMGB1 HMGN2 HSP90B1 HUWE1 ICAM1 IER3IP1 IFI30 IGF1 IGF1R IGF2 IL10RB IL11RA IL1R1 IL1RN IL6ST INHBA INTS3 IRF7 ISG15 ITLN1 KCND3 KIF22 KPNB1 KRT13 KRT19 KRT23 LAMP2 LARGE1 LAT2 LATS1 LCK LGI4 LRPAP1 LSR LY6E LYPD2 MBL2 MBNL2 MDGA1 MDH1 MEIS2 MLLT3 MORF4L2 MPC2 MRPL57 MRPS17 MT-ND2 NCK1 NCS1 NDUFV3 NEUROG3 NPTXR NR2F2 NUP107 OMG P3H4 P4HB PDE4DIP PDIA6 PDLIM5 PERP PGK1 PHLDA1 PIK3CD PIK3R1 PLAUR PLPP1 PRICKLE2 PRKACG PRKCZ PROK2 PRSS23 PSAP PSMA5 PSMB2 PSMD3 PSMD5 PSME2 PTHLH PTMS PTP4A2 PTTG1IP RAB32 RBBP8 RBX1 REXO2 RIF1 RNASE4 RPL18A RPL23 RPL4 RPS25 RPS27A RRP15 RTN3 RTP4 SALL1 SCTR SDHB SDHC SEC61B SERF1A SERPINA6 SERPINF1 SKA2 SLC11A1 SLC38A2 SLC44A4 SMTN SNX24 SOX21 SPATA4 SPEF1 SRL SSRP1 STAP1 STBD1 SUB1 SULT1A1 TAF2 TALDO1 TAX1BP3 THYN1 TKTL1 TLE5 TMPRSS6 TPM1 TRAPPC4 TRIM29 TSPAN4 TSPO TST TUBB6 TYMS UGP2 UNC93B1 VGLL4 VPS35 WNT4 WNT8A
Column: pnas.2322203121.sd15.xlsx-Sheet1-Unnamed_83

Genes (228): ADAM10 AK1 ALDH3B2 ANK1 ANTXR2 ANXA3 ARF6 ARHGAP32 ARL3 ATP1B1 ATP5MC1 ATP5MC2 ATP5MG ATP5PF ATP5PO B2M B3GALT4 BCAM BNIP3L CACNA2D2 CACTIN CAV1 CD1D CD2 CDK1 CDK4 CDKN1A CEACAM1 CHCHD10 CHL1 CITED1 CLDN3 CLDN7 CLN8 CLPS COL23A1 COL5A2 COPE COX6B2 CPE CPM CTNNB1 CXCL8 CYCS CYFIP1 CYP2S1 DACH1 DCN DCPS DCXR DDHD2 DDX5 DEPDC1B DNAJC9 DR1 DUSP1 EEF1A1 EEF1G EFHD1 EIF2S3 EMB ENO2 EPOR ERBB4 ERMAP ETFA F5 F7 FABP4 FAM20C FAM25C FAM3C FKBP1A FLT4 FOXD2 FTH1 GADD45G GAMT GAS2 GJA1 GLMP GNAI3 GNAS GNG12 GP2 GPX2 GPX3 GPX8 GSTO1 GZMB HACD1 HAUS7 HBEGF HK2 HMGN1 HMMR HMOX1 HP1BP3 HSP90B1 HSPH1 ID1 IER3 IKZF2 IL2RG IMPA2 IRF9 ISYNA1 ITPKB JARID2 JPT1 JUND KCNJ9 KDELR3 KLKB1 KRT8 LCP1 LEF1 LGALS8 LGALS9 LIFR LRG1 MANF MEP1A MEX3A MFSD1 MICOS10 MIF MOGAT2 MOSPD1 MPZL1 MRPS34 MSI2 MUC13 MYL12A MYL6 NCOA4 NDUFV3 NEK2 NEO1 NKX3-1 NME3 NOP53 NR1H3 NUP43 NUPR1 OLFM1 OPHN1 PDCD5 PDRG1 PEBP1 PGAM2 PHLDA3 PIK3R2 PLAU PLCG1 PMP22 PORCN POU2AF3 PPL PPP1R14B PRDX1 PRDX2 PRDX6 PRKAR1A PRKCE PRMT1 PSMA6 PSMA7 PSMB3 PSMD4 PSMD7 PTAFR PTGFR PTMA RFNG RIPK2 RPLP0 RPS18 RPS27 RPS6KA3 S100A9 S100G SAT1 SCML4 SDC1 SEPHS2 SERPINA6 SERPINE2 SERPING1 SET SHMT2 SLC25A3 SLC27A1 SLC43A3 SLC7A7 SNTB1 SOAT1 SPC24 SPI1 SPP2 SPTBN1 SRGN SRSF10 SSR3 STARD10 SUCLA2 SULT1B1 TGIF1 TMEM176A TMEM247 TMEM59 TPD52 TRIAP1 TSC22D1 TSEN34 TST TUBA1B TUBB UBE2A UBE2B UNG UPK1B VCAN VDR WNT9A WWP2 WWTR1 ZFP36L1
Column: pnas.2322203121.sd15.xlsx-Sheet1-Unnamed_84

Genes (232): ACTB ACTN4 ADK AKAP12 AKAP13 ALDOB AMACR ANXA4 ARHGDIB ARPC1B ATF4 ATP5MC1 ATP5MC3 B2M B9D1 BCKDHA BEX3 BMP2 CA2 CACYBP CALD1 CAV3 CBX8 CCL5 CCRL2 CD151 CD207 CD34 CD53 CDC34 CDH8 CDK5 CEBPA CEBPB CENPK CHN1 CLDN15 CLDN19 CLDN3 CLIC1 CMBL CMTM2 CNP COX5B COX6B1 COXFA4 CSF1 CST3 CTNNBIP1 CX3CL1 CYB5R3 CYTH2 DDR1 DDX4 DGKG DMXL1 DNMT3A DYNC2I1 EEF1G EFNA1 EMB EMP3 ENPP2 EPCAM ESAM EYA2 F8 FERMT2 FGFBP1 FKBP10 FKBP5 FLI1 FOXM1 FUS GAA GABARAPL1 GADD45A GATA3 GCDH GCH1 GNAI1 GNRH1 GNS GPX3 GRAMD2B GREM1 GSTA3 GTF3C5 HACD2 HBEGF HCN2 HIGD2A HIVEP1 HMGN2 HMGN3 HNRNPA1 HNRNPH3 HPF1 HSPA1B HSPB1 IAPP ICAM2 IGFBP5 IGSF6 IL11 IMMT INCENP ING2 INSR ISG15 ITSN1 KCNE3 KCNK4 KRT8 LAPTM5 LARP7 LBR LCP1 LEF1 LEFTY2 LGALS3 LIFR LMNA LMO7 LRIG3 LRRC59 LTBP1 MAP3K11 MAP3K2 MEF2C MMP24 MMP28 MSRB2 MUC15 MYC NANP NDRG2 NDUFC2 NKX6-2 NPTX2 NR1I2 OSTF1 P4HB PABPC4 PAQR7 PECAM1 PFN1 PHLDA1 PKLR PLN PLSCR1 PPHLN1 PPP2CA PRICKLE2 PRKAR1B PSAP PSMA2 PSMA7 PSMB4 PSMD5 PSMD8 PSMG1 PTMA PTPN1 RAB34 RAB38 RAB9A RALGPS2 RAPGEFL1 RB1 RBFOX3 RBPMS RCE1 RDH11 RFLNB RGS16 RHOA RNASE4 RPA3 RPLP0 RPS14 RPS26 RPS27A RPS7 RPSA S100A10 S100A11 SEC61B SELENOP SERF2 SERGEF SF3A3 SFRP1 SH3BGRL3 SIX6 SLC1A5 SLC25A37 SLC28A3 SMC1A SNRPD1 SORD SOX9 SPON2 SRL STAM STAM2 STARD10 SYTL4 TACR1 TCEA3 TCEAL9 TIE1 TINAGL1 TKT TMA16 TMEM50A TPT1 TRA2B TRIM24 TRIM47 TSPAN1 TUBA1C TUBB4B TXNRD1 UBL5 UQCRFS1 USP14 VAT1 VCP VLDLR WWC1 YWHAB
Column: pnas.2322203121.sd15.xlsx-Sheet1-Unnamed_85

Genes (233): AASS ABCA1 ADGRL2 AGR2 AIDA AK1 APEX1 APP AQP8 ARHGEF16 ASB13 ASCL1 ATF3 ATOX1 ATP1A3 ATP2A2 ATP5MF ATP5PB ATP5PF ATP6V1D AXL BAZ1A BGN C3 CAD CALM1 CAMK1 CAV1 CBR1 CCNE1 CCNI CCR8 CD24 CD38 CDKN1A CEACAM1 CEMIP CETN2 CFL1 CHCHD10 CHCHD7 CHKA CIDEB CKLF CKS1B CLCN5 CLDN7 CMTM3 CNOT2 CNPY2 COL16A1 COL5A3 COX5A COX6B1 COX7A2 COX8A CREB3L3 CRIP2 CTBP1 CTSC CYBA CYGB CYSTM1 DAPL1 DCC DDX43 DGKA DHCR7 DKC1 DPH3 DUSP1 ECHS1 ELOF1 F2R F9 FASLG FRAT2 FRZB FSTL1 FTL FUT4 GADD45B GAMT GATA6 GC GDE1 GLRX GM2A GNG10 GNL3 GPD2 GPR153 GPX8 GRINA H1-6 H2AC11 HAND1 HESX1 HNRNPA2B1 HNRNPDL HNRNPL HPRT1 HRAS HS3ST6 HSD17B10 HUS1 HYCC2 ID1 ID4 IGFBP1 IL11 IL3RA IRF2 ISOC1 JPH3 JUNB KCNA2 KCNK4 KCNN1 KIF2A KLHDC2 LAPTM4A LCP1 LGALS1 LGALS3 LIF LMO4 LPL LRP2 LRRC25 LTBP2 M6PR MANF MAX MBOAT1 MDH2 MEST MMP2 MPC2 MRTO4 MUC2 NEDD8 NFKBIA NHP2 NOTO NR1I4 NREP NT5C NUB1 OCIAD2 PATE4 PCSK1N PDAP1 PEBP1 PHLDA1 PIK3CG PMM1 POFUT1 POLR1D POLR3K PPP1R2 PPP2CB PRDX6 PRKAR2A PRKCQ PROS1 PRPS1 PSMB1 PSMB5 PSMD3 PSMD7 PSMD9 PTPN2 RAPGEF5 RBM4B REEP5 REP15 RFX4 RGS2 RNF31 RPL22L1 RPL4 RPLP0 RTN3 SCD SCD5 SCN1B SFRP2 SH3BGRL3 SHISA4 SLC16A1 SLC25A4 SLC26A7 SLC27A1 SLC2A2 SLC30A1 SLC7A1 SNRPF SNX3 SOS1 SPTSSA SRM SRP9 SRSF5 SSR4 SSTR2 STX3 TEX22 TFPI2 TIMM13 TMBIM6 TMEM198 TMPO TMPRSS2 TMPRSS4 TMSB4X TNFRSF9 TONSL TPD52L1 TRIM47 TUT4 TXNIP UBB UBE2D1 UBE2L6 UQCR10 VDR YWHAE ZBTB20 ZBTB7A ZDHHC2 ZNF292 ZNF750
Column: pnas.2322203121.sd15.xlsx-Sheet1-Unnamed_86

Genes (227): ABCA4 ABCB6 ABL1 ACOX2 ADCY8 AK1 AK4 ALCAM ALDH3A1 ALDOB ANAPC11 ARHGEF18 ATP5MK ATP6V1F BID BZW2 CALCA CALR CCAR2 CCND1 CCNE1 CD36 CD81 CDCA3 CDKN1A CEBPB CELSR1 CERS3 CHCHD2 CLDN15 CLEC14A CLIC1 CMKLR1 COCH COL11A1 COTL1 COXFA4 CRIP1 CRYAB CTNNA1 CYB561 CYB5A CYRIB DAP DDAH1 DDOST DEFB1 DENND1C DGKB DNM2 DOCK9 DUSP9 EP300 ERO1A EVA1B FBLN1 FBN2 FBXO21 FGF7 FLNA FYN FZD2 GATM GCNT3 GJB2 GKAP1 GMCL1 GOLIM4 GPR176 GPRC5A GRK6 H2AC20 HAX1 HECTD1 HEXA HMCN1 HMGCS1 HOXB13 HOXB9 HP1BP3 HPGD HSD11B2 HSPA1A HSPA2 HSPB2 IDH3B IFITM3 IGF2BP2 IL2RG IRF3 ITIH5 ITM2B ITPR3 KAT2A KCNA3 KCNAB3 KCNH3 KDELR2 KIF20B KLF4 KLF9 KRT19 KRT8 LEP LIFR LIG1 LRRC15 LRRC59 LSM6 LSM8 LTBP3 LY6E LYSMD2 MAN1A2 MAN2A1 MBNL1 MED12L MED28 MEF2C MESP1 MFAP2 MMP3 MTFR2 MUC20 MYBPC2 MYO1B NDUFV3 NHERF1 NIPSNAP1 NME1 NOD1 OGFR PA2G4 PDCD6IP PHLDA3 PHYH PIGQ PIGZ PIP4P2 PLAUR PLET1 PMM1 POLDIP2 PPAN PPP2R1A PRKAR2B PRKCG PROS1 PSEN1 PSMB2 PSMB6 PSMD10 PSMD8 PTBP2 PTH1R PTK2B PTP4A2 PTPN6 PTPRF PUM1 PUS1 R3HDM4 RAC3 RAI1 RAMP1 RASSF7 RBPMS2 REEP6 RGS2 RGS20 RIDA RPL13A RPL14 RPL21 RPL3 RPL36A RPS13 RPS20 RPS5 RPSA RSL1D1 SCARA5 SEC61B SEL1L SERF1A SERINC2 SERP1 SGK1 SHC1 SIAH2 SLC25A3 SLC2A5 SLC31A1 SLC39A3 SLC5A7 SNAP23 SNRK SOD2 SPINT2 SPON2 SRSF4 STAB1 STC2 SYCE2 TCN2 TFAP2C TGIF1 TIPARP TLN1 TM4SF1 TMBIM6 TMEM37 TMEM59 TOMM5 TSC22D1 TUBB6 TXNDC12 UBA3 UCHL3 UQCR11 VASP VDAC2 WNT4 ZBTB16 ZCCHC10 ZFP36L1 ZFYVE26
Column: pnas.2322203121.sd15.xlsx-Sheet1-Unnamed_87

Genes (230): ABCA3 ABCG2 ACAA2 ADCY6 AEBP1 AGTRAP AIFM2 ALDH8A1 ANXA4 APEX1 ARL1 ASF1B ATF3 ATP5F1E ATP6V1D ATP6V1G1 BOK CALHM2 CAPG CAVIN3 CBX1 CD24 CD53 CDA CDC42BPA CDK6 CENPP CERS2 CERS4 CES1 CFLAR CGA CHCHD1 CHD9 CISH CKS2 CLSTN2 CMTM1 CNR1 COBL COL4A1 COPE COX5A COX7C CSRP1 CTSL CYBB DAP DAPP1 DBI DGKD DIAPH1 DIO3 DNAJB6 DPAGT1 DSG2 DSTN DUSP1 EBF1 ECE1 EED EEF1A1 ELF1 ENPEP ESCO2 ESPN ETS2 FBP1 FEM1B FLT1 FOS FOXC1 FTH1 GABRA2 GADD45B GAPDH GAS1 GM2A GNG12 GOLM1 GPATCH4 GPR75 GPX1 GRID2 GSK3B GTF2H1 HCK HSP90B1 HSPA9 IER3IP1 IGFBP2 IL2RA IL2RG ISG20 KCNA4 KCNK3 KCNK5 KCTD12 KIF9 KIFC1 KLHL31 KNOP1 KTN1 KYNU LEPROT LGALS1 LHX2 LPIN1 LST1 LTBP4 MAP2K1 MAP2K3 MAPK9 MBTD1 MEA1 MEP1A MESP2 MEX3A MFGE8 MICOS10 MORN2 MRPL55 MTNR1A MVD MYL12B MYL9 NAP1L2 NFKB1 NID1 NNT NRROS NUDC ODC1 OST4 OSTC PARP1 PCBP1 PCDHGA9 PCLAF PDIA3 PDIA6 PEBP1 PEG10 PELI2 PF4 PHLDA1 PIK3R1 PKM PLAGL1 POLG2 PRKACA PRKCA PRKCZ PRKN PRPS1L1 PSEN2 PSMB3 PSMB7 PSMD11 PSMD9 RANBP1 RAP1B RBBP7 RBM38 RGS8 RNASEL RPL36 RPL36A RPN1 RSPO3 SAP30 SCP2 SDC1 SELENOP SEM1 SEMA5A SERF2 SERPINH1 SGCA SGK1 SKIL SKP1 SLC22A5 SLC25A5 SLC35B2 SLC38A5 SLC43A2 SLC4A1 SLC6A11 SLC6A8 SLC6A9 SLPI SOD1 SON SOX9 SPAG9 SPCS3 SPP1 SPP2 SQSTM1 SRSF7 STMN1 TAP1 TIAM1 TIMM8B TMEM150A TMEM176A TMEM205 TNFRSF11B TNIP1 TOMM40 TOP1 TPST1 TRAPPC1 TRIM25 TRIP11 TSPAN1 TSPAN8 TTR TUSC3 TXNDC5 TXNIP UBE2E1 UNC5C UQCR11 UQCRB USP29 VAV3 ZFPM1 ZFYVE28
Column: pnas.2322203121.sd15.xlsx-Sheet1-Unnamed_88

Genes (223): ABCG2 ACTB ADAMTS9 ADGRF5 ADRM1 AFAP1L1 AKAP12 ALDOA ANAPC13 ANPEP ANXA2 APOC3 ARHGEF26 ARL14 ARPP19 ATP1A2 ATP5MC3 BAZ2B BDKRB2 BUB3 CALM2 CCL4 CCN5 CCNA2 CDK13 CELF2 CFDP1 CHL1 CITED2 CLDN22 CMTM2 CMTM8 CNDP2 CNNM1 COL6A2 COX5A CPA2 CTSB DCAKD DDX41 DEFB1 DGKE DLX1 DMC1 DMRT1 DNAJB6 DNAJC8 DPYSL2 DRG1 EBP ELOVL6 EMILIN2 ERCC3 ERO1A ETS1 F11R FABP5 FAM133B FAM216A FBXL14 FGF3 FHL1 FKBP1A FKBP9 FOXA2 FPR2 FRK FSCN1 FTH1 GABRA4 GAMT GAS6 GCH1 GDI1 GLA GNG12 GP1BA GPNMB GPX2 GRIA4 GSK3A H2AX H2BC11 HCLS1 HINT2 HSPA1A HSPA5 HSPE1 ID1 IFITM3 IGF1R IL2RB IL6ST ISYNA1 ITGB1 JUN JUNB KCND1 KCNN4 KCNQ1 KIF1B KLRC1 KRABD3 KRT18 KRT8 LAP3 LMNA LRAT LRFN4 LYAR MAD2L1 MAF MAPK10 MAPK14 MARCKS MAT2A MATN1 MBNL3 MFAP2 MGST1 MMD MPZL2 MT-ND3 MUC5AC MXRA8 NAMPT NDRG1 NDUFA13 NDUFC1 NFIA NKX2-2 NLRP3 NPM1 NR4A1 NUCB1 OTC PDHB PDIA4 PDS5B PGM2 PHLDA1 PIK3R2 PIN1 PITRM1 PKM PLAT PLET1 PODXL POLA2 POU3F1 PRDX3 PRDX4 PRKACB PRKCD PSENEN PSMB4 PSMB8 PSMD10 PSMD12 PTN PTP4A3 PTPN18 RASGRP1 RBMXL1 RBPMS2 RFC4 RFTN1 RGS5 RNF5 ROBO3 RPL23A RPL3 RPL30 RPS27A RPSA RTCB S100A10 SALL3 SAT1 SCD5 SERINC3 SERPINE2 SHMT2 SLC23A1 SLC7A14 SLITRK2 SMARCD1 SMDT1 SNRPG SNRPN SNW1 SPEG SRSF6 SRSF9 SSR1 TAGLN2 TBX3 TCF21 TFRC TGM4 TIMP1 TMED7 TMEM141 TMEM160 TMEM176B TPM4 TPPP TRRAP TSPAN13 TSPAN8 TST TYROBP UBE2D3 UBE2E2 UGDH UQCRFS1 UQCRQ UROD VDAC2 VEGFA WFDC2 WRAP73 ZFHX3
Column: pnas.2322203121.sd15.xlsx-Sheet1-Unnamed_89

Genes (229): ACADM ACOT1 ACTA2 ACTG1 ADA ADRA1B AK4 ALDOA ALPL AP1S2 APOA1 APOO APRT ARL6IP1 ARPC1B ASF1A ATP5MG ATP6V1B1 ATP6V1G1 ATXN1 B2M BAZ1A BCL11B BPTF CAB39 CARS2 CBLB CCL7 CCND3 CD24 CD44 CD69 CDC42SE2 CDC50B CEACAM1 CHCHD10 CHKA CHST3 CMTM3 CNTFR COL6A3 COX7A1 CSF1R CYBA DBF4 DCXR DGAT2 DGKG DHRS2 DLX2 DMRT1 DNAJB1 DPYSL3 DRC4 DSTN EIF4EBP1 ELF3 ELOB ELOVL5 EP300 EPCAM ETS2 EVL FABP3 FBLN2 FGB FGF5 FICD FOSL2 FPGS FXYD1 GAD2 GAP43 GAPDH GAS6 GATA2 GDF3 GFOD2 GRID1 GSK3B GYS1 H1-0 H2BC14 HBEGF HMGN1 HSD17B10 HSD17B7 HSPA5 HSPB1 HYAL2 ID1 IDH3B IFNGR1 IGFBP7 IKZF1 ITSN1 JUN KCNK1 KCTD12 KCTD9 KDM5A KDM5B KLRD1 LARGE1 LDHC LTC4S LY6E MACROH2A2 MAT2A MATN2 MAX MCM2 MEF2C MEFV MID1IP1 MIF4GD MUC5B MYBBP1A MYLK NAAA NALCN NDRG2 NDUFA13 NDUFA3 NEK7 NIBAN1 NPHP1 NRP2 NRTN NUDT12 NUPR1 NUSAP1 PAX2 PBX1 PBXIP1 PDCD1 PDIA6 PERP PHLDA2 PKM PLAT PNO1 POLR2E POSTN PPIA PRDX2 PRKACG PRKCE PRPF19 PSCA PSMA3 PSMA7 PSMB3 PSMB5 PSMB9 PSMD11 PSMD13 PTCH1 PTGES PTP4A3 PYGL RAC2 RAP2B RARA RBP1 RCL1 RCN2 RETREG1 RHOB RHOU RIMKLA RNASE4 RPL17 RPL36AL RPN2 RPS11 RPS2 RPS29 SATB1 SCRG1 SCRN1 SELENBP1 SELENOP SFMBT1 SH3BGRL3 SHE SLC1A4 SLC25A33 SLC3A2 SMC6 SMIM1 SNCA SNRPD2 SNX6 SOCS2 SOX11 SOX12 SOX2 SPHKAP SPRR1A SQSTM1 SRSF1 ST3GAL3 STAC STAT1 TAGLN2 TAX1BP3 TDO2 THBS1 THSD7B TIMELESS TMED10 TMEM176B TMEM54 TOR1AIP2 TPCN1 TRPS1 TSPAN1 TTC3 UQCR11 UQCRQ USP14 WBP1 WDR77 WNT3A YWHAQ ZFYVE21 ZIC5 ZMYND8
Column: pnas.2322203121.sd15.xlsx-Sheet1-Unnamed_90

Genes (222): ABCA1 ACOT7 ACTR3 ADORA2B AHNAK ALDH6A1 AMPH AP2M1 APP AQP3 ARL6IP5 ARPC1B ASB2 ATP5ME ATP6V1F B4GALNT1 BCL7A BIRC5 BMP2K BOK CACYBP CASP8AP2 CCNA1 CD151 CD24 CD81 CDC20 CDC50A CDH1 CECR2 CER1 CHIT1 CHKA CIDEB CLDN19 CLDN7 CLEC1B CMTM4 COL11A1 COL24A1 COL4A1 COL4A2 COL5A2 COQ8A COX6A1 COX6B1 COX7A2L COXFA4 DBI DDX5 DECR1 DEFB1 DGKH DLX3 DNAAF3 DTNA DUSP9 DVL3 E2F5 EFEMP2 EIF3A ENO3 EOMES ERCC8 EVL F11R FABP3 FASN FGB FGF9 FKBP5 FOLR1 FOSB FOSL1 FOXA1 FTL GCSH GGCX GSTT2 H2AX H2BC15 HDGFL3 HELLS HEXA HMGN1 HMGN2 HSD17B14 HSPA1B HSPA5 HSPB1 HTT IFITM3 IFNAR1 ISYNA1 JUNB KDELR3 KDF1 KITLG KLF1 KLF10 KRT18 KRT27 LCP2 LDLR LPAR1 LRAT LRRC56 LYL1 MATN3 MCM2 MCM3 MDH1 MED1 MIEN1 MLLT1 MUC6 NCALD NDUFB8 NDUFC1 NFIB NHP2 NOCT ONECUT2 OSM P4HA1 PAM16 PAX3 PERP PFDN5 PFKP PGM2L1 PIK3R3 PITX2 PKIG PLBD1 PLEK PLET1 PLK2 PNRC1 POLE3 POLR2M PRDX6 PRKAR1A PRKAR2A PRKCG PRMT1 PSMB10 PSMB6 PSMD12 PSME1 PTN QDPR RAB13 RASGRP2 RASL11A RBM15 RFC4 RGCC RIN3 RNF145 RNF181 RNF213 RPL31 RPS11 RPS14 RPS24 RPS6KA1 S100A10 SAP30 SATB2 SCARF1 SCG3 SCRT2 SERF1A SERPINA1 SHISA5 SHROOM1 SLC16A1 SLC22A15 SLC38A1 SMARCD1 SMS SNRPA1 SPARCL1 SPP1 SPRR4 SPRY2 SRD5A1 SRSF9 SSNA1 ST3GAL6 STARD4 STAT2 STAT3 STIL STIP1 STK26 STX12 STX18 SULT2B1 SYK SYPL1 TCTN1 TFF3 THBS1 TINAGL1 TKTL1 TMEM176B TMSB10 TNFAIP2 TOP1 TTK TWIST2 TXNDC5 TXNIP UBAC2 UBE2E3 UGDH VANGL1 WBP1 ZBTB20 ZMYND8
Column: pnas.2322203121.sd15.xlsx-Sheet1-Unnamed_91

Genes (223): ABHD2 ABL1 ACTR3 AEBP1 AK2 ANO1 APLNR APLP2 APRT ARF1 ARPC1B ARPC3 ATP8A1 BAX BEX3 BEX4 BHLHE40 BRCA1 BRD3 C1QA C8G CADM2 CALD1 CAMK2N1 CAPRIN1 CBL CBX1 CCNB2 CD2 CD53 CD63 CD81 CEACAM1 CHCHD10 CHIC1 CLDN7 CLIC1 CLU CMTM5 COL25A1 COL6A1 COTL1 COX5A COX5B COX6A1 CRABP2 CRIP2 CSTB DACH1 DGKI DLX4 DUSP6 EBI3 EEF1D ELOB ELOC EPHA4 EPOR EPS8L3 ETS1 EZR F11R FASN FRRS1 FXYD3 GADD45A GADD45B GATA2 GCLM GFPT2 GHRL GMFG GP1BA GPC5 GSTO1 H3-3B HDDC2 HDGF HES1 HES6 HRAS HSPA1B ID1 ID2 IER5 IFI27 IFNGR1 IGF2 IMPDH2 IRAG2 IRF8 JADE1 KCNK15 KLF6 KLHL27 KRABD3 KRT18 KRT6B KRT7 KRT85 LGALS3 LIMCH1 LIMS2 LMAN2 LRRC4B LRRIQ1 LY6E MAP1LC3A MATN2 MATN4 MCM3 MCM4 MDH1 MGAT1 MGST1 MKI67 MMAA MRPL13 MSC MTF2 MTTP NBN NCK2 NDRG1 NDUFA1 NDUFA7 NEFL NGFR NOCT NPM1 OPN3 ORC2 OVGP1 PAOX PCDH7 PDPN PELI1 PHYH PLAGL2 PLG PLXNB2 POR PPOX PPP1R14B PRDX2 PRKAG1 PRKAR1B PRKCSH PSMB7 PSMC1 PSMD13 PSME2 PTEN PTPRCAP PTPRF RABAC1 RAC2 RAN RBPJ RBX1 RMDN3 RNASEH2A RNF144B RPL11 RPL22 RPL26 RPL29 RPS11 RPS23 RPS8 S100A10 S100A11 S100A4 SCN1A SCOC SELENOH SERF1A SGCE SIT1 SLC17A6 SLC25A13 SLC38A3 SLFN5 SNX27 SPRR1A SPTSSA SRPK1 SSRP1 STRBP SUB1 SYNE2 SYTL1 SYTL5 TAF12 TAF13 TAX1BP3 TBL1X TF TGFA TIMM17A TLE1 TMED10 TMEM263 TNFAIP6 TOX TPR TSC22D1 TSPO TTK TUBA1B UBE2D3 UBE2S UBXN2A UGP2 UQCR10 USP9X VAPA VASH2 VAT1 WNT4 XBP1 YPEL1 ZCCHC3
Column: pnas.2322203121.sd15.xlsx-Sheet1-Unnamed_92

Genes (224): ACER2 ADGRA3 AFAP1L1 AJUBA ALDOA ALPI ANXA5 ARF4 ARPC2 ARRDC1 ASAH1 ATP1A1 ATP6V1E1 BAD BAG1 BLVRB BMPER BRI3 BST2 CBR1 CBX1 CBX3 CCND1 CD63 CD69 CFB CHST2 CLCA2 CLDN15 CLDN7 CLU CMTM6 CNDP2 CNOT6 COL27A1 COL3A1 CRABP1 CSNK2B CTF1 CTNNA2 CTSH DDR1 DDX3X DERL1 DGCR6 DGKK DHRS3 DLGAP5 DMC1 DMRT1 DOCK6 DTYMK DVL2 EPB41L3 ERLEC1 F3 FCGRT FDPS FIBIN FKBP1A FOXG1 FSCN1 FXYD5 FXYD6 FYRD1 FZD2 GADD45G GATA3 GDAP1 GHSR GIPC2 GNB1 GPX4 GSTM5 GTSF1L H2BC13 HAS2 HDGF HEXIM1 HIP1 HMOX1 HNRNPC HNRNPDL HPCA HSD17B14 HSP90B1 ID3 IER3 IFNAR2 IGBP1 IGDCC3 IL15RA IL36R ILF2 INPP1 ITCH IVNS1ABP JOSD2 KIF2A KLF7 KLF9 KLK8 KRCC1 KRT13 KRT18 KRT19 KRT23 KRT6B KRT86 KRTAP3-1 L3MBTL2 LAMA1 LDHA LDLR LIPG MAFF MCM4 MCM5 MDK MED10 MED8 MEPE MGP MICOS10 MOXD1 MPZL2 MRAP MRPL18 MSH2 MSTN MT-ND5 MTCH2 MTX2 MYB MYDGF MYL12B MYZAP NANS NDUFA6 NDUFB11 NDUFC2 NDUFV3 NFKBIA NKX2-5 NPEPPS NUDT11 OGFR PARM1 PATE4 PCOLCE2 PDLIM7 PEF1 PGAM2 PIAS1 PLA2G12A PLAC8 PLD3 POLB PPM1F PRKAR2A PRKDC PSAT1 PSMA2 PSMA5 PSMB8 PSMC2 PSME1 PTGES2 PTPN18 PYCARD QSOX1 RAB18 RAF1 RALGPS2 RB1 RBM47 REEP5 RIPPLY1 ROCK1 RPL36A RPS13 RPS5 RPS7 RRAGD RTBDN RUSC2 S100A10 S100G SAT1 SELL SERP1 SH3BGRL3 SLC16A11 SLC1A2 SLC67A1 SMPD1 SOX6 STPG4 TAL1 TAX1BP3 TBL1XR1 TBX3 TEX26 TGFBI TGIF2 THNSL2 TLE5 TMEM138 TMEM176B TNRC6B TOM1L1 TPD52L1 TSC22D4 TSPAN1 TSPAN9 TXNL4A TYK2 UBFD1 UHRF2 USF1 VGLL2 ZDHHC3 ZFP36L1 ZFPM1
Column: pnas.2322203121.sd15.xlsx-Sheet1-Unnamed_93

Genes (212): ACSL6 AEN ANK1 APEX1 APP ARHGAP35 ARRDC4 ATP6V1E1 BASP1 BCR BLOC1S4 BLVRB BSG CALM3 CALR CAPN6 CASP3 CBX2 CBX5 CCDC30 CCNL1 CD226 CD24 CD248 CD86 CDC27 CDH11 CDKN2A CDYL CITED1 CKMT2 CKS1B CLDN7 CLDN8 CMTM7 CNPY2 CNTNAP2 COL15A1 COL18A1 COL2A1 COX6A1 COX7A1 CRELD2 CRIP1 CST3 CTPS1 CTSH CX3CL1 CXCL10 CXXC5 CYP39A1 DAP DDT DDX18 DEFB1 DES DGKQ DIO2 DPP6 DPY19L1 E2F3 ELOB EMP1 EPB41L3 EPCAM FAM110C FBLN1 FKBP2 FOXC1 FOXF1 GABBR1 GATA4 GNA12 GNB4 GNG12 GOT1 GPX4 GPX7 GSTA4 GSTM2 H3-3A HDAC2 HDAC9 HMGA2 HNRNPA3 HNRNPR HSPB8 HTRA3 IBTK ID1 IFNGR2 IFT20 IL7R ILK ITGA9 JUNB KCNMA1 KRT18 KRTAP8-1 LAMA1 LAMC2 LANCL2 LASP1 LGI4 LY6E MCM5 MCM6 MFAP5 MICOS10 MME MRPS6 MTCH1 MTPN MYC NAA50 NCAPH NDUFA3 NDUFB11 NDUFB8 NEUROD2 NID2 NIPSNAP1 NPC2 NR4A1 NYAP2 OTC OXCT1 PAM PARD6G PDIA6 PEBP1 PGAM1 PHKA2 PIGR PLEK PLXDC1 PPA1 PPARA PPAT PPIB PPP1R13B PPP1R14D PPP3CA PRKAA2 PRKAR2B PRNP PROCR PRR13 PSEN1 PSMB9 PSMC3 PSME1 RABEP2 RAC3 RAN RBBP4 RBM38 RHOC RICTOR RIPPLY2 RNASE1 ROMO1 RPL11 RPL31 RPL36AL RPL41 RPS15 RPS2 RPS3 SDCBP SEC11C SERPINE2 SIN3B SIPA1L2 SLC25A4 SLC2A3 SNCB SOWAHC SP100 SPCS1 SPINT2 SPRED1 SRI SRP14 SRRM3 SSPN STARD10 STARD4 SYNCRIP SYPL1 TALDO1 TFDP1 TGM2 TLCD4 TMBIM6 TMED9 TMEM120A TMEM242 TMEM256 TMSB4X TNC TNFAIP8 TOP2A TPI1 TRIM29 TRIM31 TUBA1B UBE2Q1 UCP2 UQCR11 XRCC6 ZFP36
Column: pnas.2322203121.sd15.xlsx-Sheet1-Unnamed_94

Genes (226): ACVR1 ALDH3A1 AMN ANAPC10 ANK3 ARFGAP3 ARHGAP29 ARID2 ASNS ATF1 ATG10 ATG101 ATOX1 ATP5F1B ATP5MK ATP5PF ATP6V1C2 ATP6V1G1 BARD1 BOLA3 C1QBP CALU CAPN3 CARTPT CBY1 CCDC177 CD55 CD63 CDK2AP2 CHAD CKS1B CLDN22 CLIC3 CMTM8 CNKSR2 COL1A1 COL4A5 COX7C CRYAB CYB5B DCN DDB2 DGKZ DHX16 DRD5 DTWD1 DUSP1 DYNLL1 EDN1 EEF1D EEF1G EEF2 EFNA1 EGFR EIF1B EIF3A ELAVL2 ELF3 FABP7 FAM162A FBLN1 FDPS FKBP1A FOXL1 FOXQ1 FURIN FZD2 FZD3 GAPDH GAPVD1 GATA6 GK GLDC GNAQ GPC1 GPSM3 GPX1 GRK6 GSTM1 GSTO1 HADH HDAC2 HELLS HIF1A HMGN1 HOXB4 HSD11B2 HSPA1A ID1 IDH2 IER5 IL15 ING1 IQCJ ISG15 ISOC1 ITM2A ITPR3 JUN KCNH2 KCNQ2 KRT6B LAMP2 LANCL2 LBP LCK LDHB LGMN LIMD1 LMX1A LRP1 LSS LY6D LZTFL1 MACROH2A1 MAPK3 MCM6 MCM7 MFAP2 MGST1 MID1IP1 MSRB1 MTDH MTR MYCN MYH10 MYL12B MYL6 MYO10 NCAPH2 NDUFB9 NFIB NR4A1 NRARP OAZ1 P2RX4 P3H2 PALM3 PBX3 PDIA6 PDK3 PDZD4 PEBP1 PFN1 PGAM1 PGLS PKM PLIN2 PLXDC2 PMEPA1 PPIC PPP1R18 PPP1R2 PRDX2 PRDX6 PRKCA PSAPL1 PSAT1 PSMB10 PSMC4 PSME2 RALA RANBP1 RANBP9 RBL1 RBP1 RBX1 RCL1 RCN1 RGS2 RHOB RHOG RPL10A RPL4 RPS17 RPS19 RPS6KB2 RPS7 S100A11 SAP30 SCGB1A1 SERF2 SERINC2 SF3A3 SIRT2 SLC1A5 SLC25A4 SLC25A6 SLC38A6 SLC43A3 SLC7A2 SMARCA4 SMOC1 SOX21 SPHK1 SRPX SRRM4 STK17B STMN1 STUB1 SYNE1 SYNGR2 SYP TAPBP TCF4 TCF7L2 TCN2 TCOF1 TFF1 TGM2 TJAP1 TLE1 TPP1 TRAPPC2L TRPC5 TXNIP UBA7 UBE2D3 UGDH UQCRFS1 USP1 VASP WNK2 WNT5A YDJC ZFP36
Column: pnas.2322203121.sd15.xlsx-Sheet1-Unnamed_95

Paper: PMC11252802 (part 7 of 16)
